Paper: PMC8581341
Source: Rummagene, which extracts columns of genes from supplementary tables. Genes are given as human symbols even where the study used another organism, and not in the table's order.

Column: JCMM-25-10466-s005.docx-0-Table_S4_HREC24T_Transport_Genes
Caption: 17 solute carrier family members were identified as specific to the HREC24T cells (Table **S4**)  Table S4. A list of HREC24T transport Genes  Click here for additional data file
Genes (14): SLC16A4, SLC20A1, SLC25A29, SLC3A2, SLC43A1, SLC44A1, SLC44A5, SLC47A1, SLC5A3, SLC7A11, SLC7A2, SLC7A5, SLC8A1, SLC9A1

Column: JCMM-25-10466-s006.docx-0-Table_S1_List_of_primers_use_for_ddPCR_1
Caption: ddPCR and commercially available primers (Bio‐Rad). The list of primers is provided in Table **S1**  Table S1. List of primers used for ddPCR  Click here for additional data file
Genes (49): ACTG1, ANXA2, ANXA3, ANXA6, CCT5, ESR1, FGF1, FGF2, FGF20, FGF22, FGF7, FGF9, FGFR1, FGFR2, FGFR3, FGFR4, GJA1, GUCA1C, IGFBP3, ITGA1, ITGA2, ITGAV, ITGB8, MYL12A, NBPF14, NBPF15, NBPF9, NR1D1, PRKAA2, RAB11A, RAB19, RAB27B, RAB30, RAB31, RAP2B, RERG, RHO, RHOBTB1, RND3, RXRA, SLC47A1, SLC7A2, SLC9A1, TUBA1A, TUBA1B, TUBB, TUBB2A, TUBB3, VDR
